Paper: PMC12054919
Gene lists read by software from the paper's tables and supplementary files (Rummagene). Names were converted to human gene symbols, whatever the organism studied; row order is not kept.

Column: pgen.1011675.s027.xlsx-Sheet1-Unnamed_1
Genes (9): ACACA, ACSS2, GTF3C4, MAPKAPK5, MDM4, SLC24A5, SLC27A1, SSR3, TMED10
